Paper: PMC3036049
Gene lists read by software from the paper's tables and supplementary files (Rummagene). Names were converted to human gene symbols, whatever the organism studied; row order is not kept.

Column: gmb-32-3-528.nxml--Unnamed_0
Caption: octo- and duodecaploid accessions, 3 widely cultivated hexaploids and 1 cultivated octoploid, were analyzed (**Table 1**)  Provenance, chromosome number (ChN) and C-band distribution (CBD) of Bromus accessionsCT1CT2CT3CT4CT5CT6CT7CT8CT9CT10CT11CT12CT13CT14CT15CT16NBCT17CT18CT19CT20CT21CT22CT23
Genes (13): ACRBP, ADAM2, BRDT, CAGE1, DDX43, LIPI, MAGEC1, MAGEC2, PAGE5, PRSS50, SAGE1, SPA17, SYCP1
